Source: Rummagene, which extracts columns of genes from supplementary tables. Genes are given as human symbols even where the study used another organism, and not in the table's order.

Genes (5): ACTB BDNF CDKN1A FGF2 VEGFA
Column: main.nxml-Table_1-Gene

Paper: PMC12246652
